Paper: PMC11529711
Gene lists read by software from the paper's tables and supplementary files (Rummagene). Names were converted to human gene symbols, whatever the organism studied; row order is not kept.

Column: sciadv.adp3481_sm.pdf-3-Unnamed_3
Genes (7): IL5, IL4, IL3, IL10, LIF, IL17A, VEGFA
